Source: Rummagene, which extracts columns of genes from supplementary tables. Genes are given as human symbols even where the study used another organism, and not in the table's order.

Genes (419): AAK1, ABCA1, ACTL6B, ADAM11, ADCY5, ADGB, ADGRB3, AK8, ALDOC, ALX1, AMIGO1, AMIGO2, AMPH, ANO4, APBA2, AQP4, ARMC3, ARX, ASXL3, ATCAY, ATL1, ATP1B3, ATP2B2, ATP2B3, ATP6V1B2, ATP8A1, BAIAP3, BARHL2, BFSP1, BFSP2, BHLHE22, BRINP3, BSN, BSX, BTBD3, BTBD8, C1QL3, C1QTNF4, CABP1, CACNA1A, CACNA1B, CACNA1E, CACNA1H, CACNG8, CADPS, CALB1, CAMKV, CAPSL, CBLN1, CCDC27, CCDC33, CCDC40, CCDC83, CDC25B, CDH23, CDHR3, CDK5R1, CDK5R2, CELF4, CELSR3, CERKL, CFAP161, CFAP20, CFAP206, CFAP251, CFAP44, CFAP45, CFAP52, CFAP74, CFAP77, CFAP97D2, CFAP99, CHD7, CHRNB2, CIBAR2, CIMAP1A, CIMIP2B, CKB, CLSTN3, CNGB1, CNRIP1, CNTN5, COBL, CPAP, CPLANE1, CPLX1, CPNE7, CRB1, CRMP1, CROCC, CRYAA, CRYBA1, CRYBA2, CRYBA4, CRYBB1, CRYGN, CSPG5, CTNNA2, CUZD1, CYB5D1, CYFIP2, DAB1, DESI2, DIPK1B, DIRAS2, DLG2, DMBX1, DMRT3, DMRTA2, DMXL2, DNAH10, DNAH3, DNAH5, DNAH6, DNAH7, DNAH9, DNAI1, DNAI2, DNAJC6, DNER, DPP10, DPP6, DPYSL2, DYNC2H1, DYNLT1, ECEL1, EDIL3, EFCAB6, EFHC1, EFHC2, ELAVL2, ELAVL3, ELAVL4, ELFN1, ELFN2, ELMOD1, EML6, ENKUR, ENOSF1, EOMES, FAM181B, FAM184A, FAM78B, FAT4, FEZ1, FNDC9, FXYD6, FZD3, GABBR1, GABRA1, GAD1, GAD2, GADL1, GAL, GARNL3, GAST, GLRA2, GNAO1, GOLGA7B, GPR158, GPR83, GPRIN1, GRIA1, GRIA3, GRIK2, GRIN1, GRM1, GRM3, GSX1, HCN1, HCN4, HECW1, HEPACAM, HEPHL1, HYDIN, IGSF21, INA, ISLR2, KCNC1, KCND3, KCNJ11, KCNJ9, KCNQ2, KDM4A, KIF5C, KRT13, L1CAM, L3MBTL1, LHX5, LIM2, LIN28A, LINGO1, LMO3, LRFN1, LRFN5, LRP2BP, LRRC18, LRRC23, LRRC34, LRRC4, LRRC43, LRRC4B, LRRC9, LRRN2, MAB21L1, MACF1, MAK, MAP1B, MAP6, MAPK10, MAPT, MATN4, MCTP1, MFN1, MIER2, MLC1, MMP24, MORN3, MYT1, MYT1L, NAPB, NAV2, NBEA, NDRG4, NECAB1, NEFL, NEUROD1, NEUROD2, NEUROD6, NEUROG1, NEUROG2, NHLH2, NIM1K, NKAIN3, NKX2-4, NKX6-2, NLRP3, NMNAT2, NOL4, NPAS3, NPBWR1, NPTN, NPTX2, NR2E1, NR4A2, NRXN2, NRXN3, NSG1, NSG2, NWD1, NXPH1, ODAD2, ODAD4, OLFM1, OLFM3, OLIG2, OMP, OTOA, OTOG, PACRG, PAX6, PCSK1, PCSK2, PDZRN4, PER2, PKD2L1, PKHD1L1, PLCXD3, PLPPR5, POU2F2, POU3F2, POU3F4, PPIL6, PPP3CA, PRDM12, PRMT8, PROX1, PTN, PTPN5, PTPRN2, RAB26, RAB39B, RAPGEF4, REM2, RETSAT, RGS7, RGS7BP, RGS8, RIMS2, RIMS3, RPH3A, RPRML, RPS6KA2, RRBP1, RSPH1, RSPH14, RSPH3, RSPH4A, RSPH9, RXFP2, RYR2, S100B, SALL1, SALL3, SAXO2, SAXO4, SCD5, SCG2, SCG3, SCG5, SCRN1, SEPTIN3, SEZ6L, SHISA6, SHISA7, SLC10A1, SLC17A6, SLC25A22, SLC29A4, SLC32A1, SLC35G2, SLC4A10, SLC4A7, SLC6A1, SLC6A11, SLC6A17, SLCO1C1, SLITRK1, SNAP25, SNAP91, SNCA, SNCB, SOX12, SP5, SPATA18, SPATA4, SPEF2, SPOCK1, SPOCK2, SPRED1, SST, ST18, ST6GAL1, STAR, STEAP2, STMN3, STMND1, STXBP1, STXBP5L, SV2A, SV2C, SVOP, SYBU, SYN2, SYNDIG1L, SYNE1, SYNGR1, SYNGR3, SYNPR, SYP, SYT1, SYT4, TAL1, TBR1, TEKT1, TEKT2, TEKT4, TENM2, TH, TLCD3B, TLE1, TM7SF2, TMEFF1, TMEM108, TMEM121B, TMEM145, TMEM212, TMEM269, TMEM35A, TMEM8B, TMPRSS6, TOP2B, TOPBP1, TP53BP1, TRAK1, TRHDE, TRIM46, TRRAP, TSPOAP1, TTLL10, TTLL6, TUB, TUBB3, TUBGCP2, TUSC3, UBE2QL1, UCHL1, UNC79, UNC80, UNCX, UPF3A, USP34, VPS13A, VSNL1, VSTM2B, VWA3A, VWA3B, WASF3, WDR17, WHRN, WNT8B, XKR7, XRRA1, ZIC3, ZIC4, ZKSCAN1, ZMYND10, ZNF318, ZNF875
Column: 12864_2020_7293_MOESM2_ESM.xlsx-table_S1-Unnamed_1
Caption: NMs and AOs at stage 45 contain a number of mature receptor cells [4, **1**]  Additional file 2

Genes (82): A1CF, ACER1, AFM, AGT, AGXT, ALDH8A1, AMBP, AMY2B, ANGPTL3, ANK3, APOA1, APOA4, APOB, ASAP1, C1QL4, C3, C6orf58, C9, CELA1, CLPS, CPA1, CPB2, CREB3L3, CTRB1, CTSE, CYB5R2, CYP8B1, DRP2, F10, F11, F2, F7, FGA, FGB, FGG, FTCD, G6PC1, GJB2, GRHPR, HAL, HAO1, HMX2, HOXC10, HPD, HPX, IDO2, ITIH2, ITIH3, LCAT, LGALS1, LIPC, MASP2, MBP, MIOX, MPZ, NUDT16, OTOL1, PCK1, PGC, PLA2G12B, PLG, PLIN1, PROC, PRR18, PTGES, RBP2, RETN, RETNLB, SERPINC1, SERPIND1, SLCO1C1, SOX9, SPP2, SVEP1, TDO2, TM4SF4, UCP2, UGT2A1, UPP2, VNN1, VTN, VWA7
Column: 12864_2020_7293_MOESM2_ESM.xlsx-table_S1-Unnamed_7
Caption: NMs and AOs at stage 45 contain a number of mature receptor cells [4, **1**]  Additional file 2

Genes (1083): AARSD1, ABCC1, ABCF2, ACER1, ACMSD, ACSBG1, ACSBG2, ACSL6, ACSS1, ACVR2A, ACY3, ACYP1, ADAM10, ADAMTS1, ADAMTS16, ADAMTS19, ADAMTS20, ADAMTS8, ADAMTSL2, ADCY2, ADCY5, ADGRB1, ADGRF5, ADGRG2, ADNP2, ADORA1, AGAP1, AGMAT, AHCTF1, AIFM3, AIMP1, AK7, AK9, AKAP9, AKNA, ALDH1A1, ALDH1L1, ALDOB, ALMS1, ALOX15B, ALOX5, ALX3, AMBRA1, AMDHD1, ANKDD1A, ANKEF1, ANKK1, ANKRD24, ANKRD28, ANKRD50, ANOS1, ANP32E, AP1M1, AP1M2, AP2A1, AP3B2, AP3M2, APBA1, APOF, AQP9, ARF3, ARFGEF1, ARFGEF3, ARG1, ARHGAP39, ARHGDIB, ARHGEF38, ARHGEF4, ARID5A, ARK2C, ARL13B, ARL14EP, ARL3, ARMC2, ARMC3, ARMH1, ARR3, ARRB1, ARTN, AS3MT, ASCC3, ASIC2, ASPA, ASTN2, ASXL3, ATOH1, ATP10B, ATP10D, ATP11A, ATP1B2, ATP2B1, ATP6AP1, ATP6V0A1, ATP6V0A4, ATP6V0D1, ATP6V1A, ATP6V1B2, ATP6V1D, ATP6V1H, ATP8A1, ATP8B1, ATP8B2, ATP8B3, ATR, AXIN2, AZIN2, B3GAT1, B3GNT2, B3GNT4, BAALC, BAMBI, BASP1, BBS5, BBS9, BCL2L14, BCL6, BCLAF1, BCO2, BHLHE41, BIRC6, BLNK, BMAL1, BMP4, BMP5, BMX, BRINP1, BRINP3, BSN, BTBD3, C1GALT1, C1QL2, C5orf15, C8A, CA8, CABP1, CACNA1D, CACNA1E, CACNA1H, CACNA2D3, CAD, CADM1, CADM2, CADM4, CALCA, CALML4, CAMK1, CAMK1D, CAPN2, CAPN9, CAPRIN2, CARD11, CARTPT, CASK, CAT, CCDC13, CCDC149, CCDC158, CCDC169, CCDC39, CCDC78, CCDC80, CCDC91, CCDC92, CCNE2, CD101, CD109, CD9, CDC42EP2, CDH1, CDH19, CDH2, CDH20, CDH23, CDH4, CDH7, CDH8, CDK13, CDK15, CDK18, CDKL1, CDKN1C, CELSR2, CENPF, CENPM, CEP112, CEP126, CEP19, CES5A, CFAP100, CFAP126, CFAP184, CFAP210, CFAP221, CFAP263, CFAP299, CFAP300, CFAP46, CFAP47, CFAP52, CFAP53, CFAP54, CFAP57, CFAP58, CFAP61, CFAP65, CFAP69, CFAP70, CFAP91, CHD4, CHD6, CHD7, CHEK1, CHGA, CHIT1, CHN1, CHRNA9, CHST1, CHTF8, CIMAP2, CISD1, CLCN2, CLDN19, CLDN22, CLDN3, CLDN4, CLDN6, CLDN7, CLDN8, CLEC3B, CLMN, CLPTM1, CLRN1, CLRN2, CLSPN, CLSTN1, CLSTN2, CLUH, CLXN, CMTM8, CNDP2, CNPY2, CNTFR, CNTN1, CNTN2, CNTN3, CNTN4, CNTNAP5, COCH, COL11A1, COL11A2, COL14A1, COL17A1, COL28A1, COL6A1, COL6A2, COL6A3, COLEC10, CPAP, CPLANE1, CPLX4, CRABP1, CRACDL, CREB3L3, CRHBP, CRHR2, CRMP1, CSMD1, CTBP2, CTNND2, CTRC, CTSH, CXCL14, CYP1B1, CYP20A1, CYP26A1, CYP27B1, CYP51A1, DACH2, DAW1, DCBLD1, DCC, DCDC1, DCDC2, DCHS1, DCLK3, DCPS, DCTPP1, DENND11, DEPDC7, DGAT2, DGUOK, DHCR24, DHX34, DIAPH3, DIO1, DISP1, DISP3, DLG4, DLK2, DMRTA1, DMXL2, DNA2, DNAAF19, DNAAF2, DNAAF3, DNAH1, DNAH10, DNAH12, DNAH7, DNAI3, DNAI4, DNAI7, DNAJB13, DNAJC12, DNAJC5, DNPH1, DOK6, DPF1, DPP10, DPYSL5, DRC1, DRC10, DRC11, DRC12, DRC2, DRC3, DRC4, DRC5, DRC7, DRC8, DRP2, DSCAML1, DST, DTD1, DUSP4, DYDC1, DYNC1H1, DYTN, E2F8, EBPL, EDNRB, EFCAB6, EFHC2, EGFL6, EHF, ELF3, ELOVL2, EMB, EMC3, EML2, EMX1, EMX2, ENO4, EP300, EPB41L2, EPDR1, EPHX4, EPYC, ERICH3, ERMN, ERO1B, ESPN, ESPNL, ESRRG, ESYT1, EXO1, EYA1, EYA2, EYA4, F2RL1, F9, FABP3, FABP7, FADS2, FAIM, FAM111A, FAM167A, FAM53A, FAM81B, FANCD2, FARP1, FAT3, FBN2, FBXO36, FCHO1, FCN1, FGF3, FGFBP2, FHDC1, FKBP9, FNDC7, FOXD3, FOXG1, FOXL2, FOXN1, FOXQ1, FREM2, FRK, FRMPD4, FRZB, FSCN2, FSIP1, FSTL5, FUCA2, FUT2, FUT4, GABRA2, GABRA5, GABRP, GADD45G, GAL3ST1, GALT, GARNL3, GATA2, GATA3, GATD3, GDAP1L1, GDNF, GDPD5, GFI1, GFRA4, GGT1, GGT5, GIMAP4, GINS1, GINS4, GIPC3, GIPR, GJB1, GK, GLB1L2, GLCCI1, GLDN, GLYATL1, GMNC, GNAT2, GPC6, GPHA2, GPM6A, GPM6B, GPR139, GPR151, GPR160, GPR176, GPR22, GPR37L1, GPR52, GPR61, GPR85, GPRC5C, GPRC6A, GPX3, GRB14, GRHL2, GRHL3, GRID1, GRIK2, GRIN2A, GRXCR1, GRXCR2, GSE1, GSX2, GTF2H4, GZMK, HAS2, HCK, HCN1, HCN2, HCN4, HEBP1, HELT, HEXB, HEY1, HEY2, HIVEP1, HIVEP2, HK2, HLTF, HMGXB4, HMX1, HMX2, HMX3, HOOK1, HPRT1, HRH2, HS3ST1, HSD17B7, HSPA4L, HTR2A, HTR5A, HYAL1, ICOSLG, ID4, IFITM5, IFT27, IFT46, IFT54, IFT88, IL17C, IL17RD, ILF2, IMPA1, INHBB, INS, INSIG1, INSM2, INSRR, IPMK, IQCB1, IRX2, IRX3, IRX4, IRX5, IRX6, ISL1, ISM1, ITGA3, ITGA4, ITGB8, KATNAL2, KATNIP, KCNA5, KCNAB3, KCNJ10, KCNJ15, KCNJ9, KCNRG, KCNV1, KCTD1, KDM3A, KERA, KHDRBS2, KHDRBS3, KIAA2012, KIF19, KIF1A, KIF26B, KIF9, KISS1R, KLHDC8A, KLHL24, KLHL25, KLHL26, KLHL29, KMO, KRAS, KREMEN1, KREMEN2, KRT18, KRT19, KRT222, LAMA1, LAMA5, LAMB1, LAPTM4B, LARGE2, LATS1, LAYN, LCK, LFNG, LGI1, LGI3, LGR6, LHX3, LIG1, LIPG, LMTK1, LMX1B, LOXHD1, LRBA, LRGUK, LRP8, LRRC3B, LRRC4C, LRRC61, LRRC71, LRRC73, LRRIQ1, LRRN1, LRRN3, LRRTM1, LRRTM4, LRTM2, LRWD1, LUZP2, LY75, LYST, MADD, MAG, MAL, MAP1B, MAP3K13, MAP3K19, MAPK4, MAPRE3, MARCHF9, MATCAP2, MCF2L, MCTP1, MDH1B, MEGF6, MEIG1, MEIS2, METTL26, MEX3B, MFN1, MGAT4B, MINDY4B, MKNK2, MLH1, MLLT10, MMD2, MMP21, MNS1, MPEG1, MPND, MPZ, MSI1, MSMO1, MSMP, MTMR6, MTX3, MUC4, MYBL1, MYCBPAP, MYO3B, NACA, NAGA, NAV2, NBEAL1, NCBP3, NCEH1, NDRG1, NDRG2, NDST4, NEK1, NEK11, NEK4, NEUROD4, NEXMIF, NFASC, NFE2L1, NFIL3, NINJ2, NLGN3, NLGN4X, NME5, NMRK2, NOL4, NOL4L, NOMO1, NOS3, NOTCH1, NOX1, NPC1, NRCAM, NTF3, NTN4, NUP153, NWD1, NXPE1, OARD1, OCLN, ODC1, OGDHL, OPCML, ORC5, OSBPL11, OSBPL1A, OSBPL6, OTOF, OTOG, OXCT1, OXR1, P2RX4, P4HB, PADI2, PAK3, PARP1, PARP2, PAX3, PBX3, PCBP3, PCDH15, PCDH17, PCDH20, PCDH8, PCDH9, PCSK5, PCSK9, PDC, PDE1C, PDE5A, PDE6A, PDGFA, PDZD7, PENK, PGBD1, PGLYRP2, PGM2L1, PHACTR3, PHLDA1, PHRF1, PHYHIP, PHYHIPL, PIGQ, PIH1D2, PIK3AP1, PIK3R6, PIP4K2C, PITPNA, PKD1L1, PKD1L2, PKD2L1, PKP2, PLA1A, PLCB4, PLCH1, PLEC, PLEKHF1, PLLP, PLS1, PLSCR2, PNKP, PNP, POLA2, POLD1, POLR3A, POLR3K, PORCN, POSTN, POU3F1, POU4F3, PPAT, PPEF2, PPHLN1, PPME1, PPP1R14A, PPP1R14B, PPP1R16B, PPP1R37, PPP1R42, PPP1R9A, PRKCA, PRLR, PRODH2, PROM1, PROX1, PRPH2, PRR15, PRR18, PRSS12, PRSS23, PRSS27, PSKH1, PSMC3IP, PSMD13, PSTPIP2, PTGS2, PTPDC1, PTPRR, RAB1A, RAB36, RAB3A, RAB7A, RAD18, RAD50, RAD54B, RADIL, RANBP2, RANBP3, RASAL2, RASEF, RASGRP1, RASIP1, RBM47, RBP1, RBP3, RCVRN, RDH12, RDH8, REEP5, REEP6, RELN, RENBP, REV3L, RFC1, RFX2, RGN, RGR, RGS11, RGS2, RHEB, RHOBTB1, RHOBTB2, RIBC2, RIMBP2, RIMS1, RIMS2, RLN3, RMC1, RND1, RNF128, RNF222, RNF223, RNF8, ROPN1L, RORB, RPGR, RPUSD2, RSPH10B2, RSPH14, RTN4RL2, RUBCNL, RXFP2, SBK1, SBSPON, SC5D, SCAI, SCARB1, SDK1, SEC24D, SEMA3B, SEMA3E, SEPTIN4, SERTM1, SEZ6, SFRP1, SFRP5, SFTPD, SFXN4, SGK1, SGPP2, SGSM1, SH2D4A, SH2D4B, SH3BP2, SH3GL2, SH3GLB2, SHC4, SHE, SHISA6, SHROOM2, SHTN1, SINHCAF, SIRT3, SIX3, SKOR1, SKP2, SLC10A1, SLC13A3, SLC16A1, SLC16A12, SLC16A6, SLC16A7, SLC17A8, SLC1A2, SLC1A3, SLC22A5, SLC25A13, SLC25A21, SLC25A22, SLC25A35, SLC25A38, SLC26A4, SLC29A4, SLC2A1, SLC2A11, SLC30A8, SLC31A2, SLC39A6, SLC41A1, SLC44A3, SLC44A4, SLC47A1, SLC4A10, SLC51A, SLC5A2, SLC5A7, SLC60A2, SLC6A1, SLC6A13, SLC6A15, SLC7A14, SLC7A2, SLC7A4, SLCO2A1, SLCO4C1, SLIT2, SLITRK6, SMAD9, SMARCA5, SMPD4, SMYD3, SNAP25, SNAP91, SNRNP70, SNRPA1, SOBP, SORCS1, SORCS3, SORT1, SOWAHC, SOX10, SOX3, SOX9, SP9, SPAG1, SPAG16, SPAG6, SPATA17, SPIC, SPIRE2, SPOCK2, SPON2, SQLE, SREBF1, SREBF2, SRPX, SSTR5, ST14, STAG1, STARD10, STAT4, STK32B, STMN1, STPG1, STRA6, STRC, STYK1, STYXL1, SULF1, SURF4, SVOPL, SYCP1, SYCP3, SYNE1, SYNGAP1, SYNRG, SYT1, SYT13, SYT14, SYT2, SYT6, SYT9, TACR3, TAFA2, TAFA5, TAPBPL, TAS2R39, TAT, TBC1D24, TBC1D4, TBC1D9, TBX20, TC2N, TDRP, TEKT3, TENM2, TERB1, TESC, TEX26, TEX30, TEX47, TEX9, TFAP2A, TFAP2B, TFAP2C, TFCP2L1, TFDP2, THOC6, THYN1, TKT, TLCD3A, TLE1, TLE4, TM6SF1, TMC5, TMCC2, TMCC3, TMED10, TMED4, TMEFF1, TMEM131L, TMEM132C, TMEM132D, TMEM150C, TMEM165, TMEM178B, TMEM200A, TMEM212, TMEM213, TMEM229B, TMEM238, TMEM244, TMEM45B, TMEM63B, TMEM87A, TMEM97, TMPRSS13, TMPRSS3, TMPRSS7, TNFRSF11B, TNFRSF19, TNFSF10, TNIK, TOMT, TOP2B, TP53BP1, TPR, TRAF3IP2, TRHR, TRIB2, TRIM25, TRIM36, TRPM3, TRRAP, TSNAXIP1, TSPAN1, TSPAN33, TTC21B, TTL, TTLL3, TTLL9, TTR, TULP1, TXNDC5, TYMP, UBE2U, UBP1, UCP2, UGT8, ULK1, ULK2, ULK4, UROC1, USH1C, USH1G, USP53, USP6NL, VAMP4, VAV3, VEPH1, VIRMA, VIT, VSTM2L, VSX2, VWA3A, WDR19, WDR35, WDR54, WDR76, WHRN, WNT3, WNT3A, WNT4, WNT5B, WNT6, WNT7A, WNT9B, XDH, XPO5, XPO6, XPOT, XRN1, YJEFN3, ZBTB20, ZFHX3, ZIC4, ZNF239, ZNF385B, ZNF420, ZNF436, ZNF469, ZNF585A, ZNF79, ZNF883, ZP3, ZPLD1, ZRANB3, ZSCAN29, ZSWIM2, ZSWIM6
Column: 12864_2020_7293_MOESM2_ESM.xlsx-table_S1-Unnamed_13
Caption: NMs and AOs at stage 45 contain a number of mature receptor cells [4, **1**]  Additional file 2

Genes (23): APOA1, APOA4, CARD9, COL11A2, COL2A1, COL9A1, COL9A2, COL9A3, CPAP, DNAI2, DZIP1, EP300, FGF8, MXRA5, NEFL, OTOL1, PLA2G12B, PLG, PTCH1, RSPH4A, STMND1, TBX18, TTLL6
Column: 12864_2020_7293_MOESM2_ESM.xlsx-table_S2_GO-Unnamed_1
Caption: NMs and AOs at stage 45 contain a number of mature receptor cells [4, **1**]  Additional file 2

Paper: PMC7720607
